Paper: PMC12046280
Source: Rummagene, which extracts columns of genes from supplementary tables. Genes are given as human symbols even where the study used another organism, and not in the table's order.

Column: br-22-06-01978.nxml-Table_I-Genes
Genes (22): LHFPL5, MYH14, KCNQ4, PCDH15, ACTG1, MYO1A, FGFR3, SALL1, MITF, LOXHD1, SLC26A4, POLR1D, MYO15A, MYH9, POU3F4, OTOA, GJB3, PTPRQ, OTOGL, MYO7A, EYA4, USH2A

Column: Supplementary_Data2.xlsx-Table_S1_HL_gene_panel-Table_SI_A_total_of_130_hearing_loss_genes
Genes (127): GPSM2, CDC14A, CLIC5, TRIOBP, TPRN, ESRRB, PJVK, CLPP, SLC26A5, ADCY1, SOX10, CDH23, ACTG1, SERPINB6, TNC, TBC1D24, EPS8, SLC17A8, S1PR2, CCDC50, OTOGL, OSBPL2, PDZD7, RDX, MSRB3, USH1G, MITF, HARS2, GRXCR1, ABHD12, CIB2, SLC52A2, ESPN, CLRN1, PNPT1, DIAPH1, SYNE4, MYO15A, CISD2, COL4A6, HGF, USH2A, STRC, MYO3A, ROR1, SMPX, PTPRQ, DNMT1, GSDME, SLC44A4, DIABLO, TIMM8A, TUBB4B, COCH, NARS2, DIAPH3, TMPRSS3, KCNQ4, USH1C, OTOA, P2RX2, ATP6V1B1, TMC1, OTOF, ADGRV1, CRYM, TECTA, CLDN14, EPS8L2, MARVELD2, SNAI2, BSND, PRPS1, PCDH15, SLITRK6, WHRN, BDP1, EDNRB, TMIE, GRHL2, BCS1L, EYA4, FOXI1, MYO7A, EDN3, MYH14, ILDR1, KCNE1, GRXCR2, RIPOR2, MCM2, CHD7, ELMOD3, PAX3, SLC26A4, GJB3, LOXHD1, GJB2, EYA1, LARS2, AIFM1, KCNQ1, CEACAM16, GJB6, POU4F3, LRTOMT, OTOG, CACNA1D, GIPC3, DCDC2, MET, DSPP, LHFPL5, CD164, COL11A2, MYH9, CABP2, POU3F4, HSD17B4, TMEM132E, DMXL2, WFS1, SIX1, TJP2, KARS1, MYO6, HOMER2

Column: Supplementary_Data2.xlsx-Table_S1_HL_gene_panel-Unnamed_8
Genes (15): ESPN, PCDH15, GJB6, PRPS1, CDH23, MYO7A, GJB2, ACTG1, WFS1, TMC1, USH1C, TECTA, GJB3, COL11A2, FOXI1

Column: Supplementary_Data3.xlsx-Table_S2-Unnamed_1
Genes (60): MYH14, WFS1, TRIOBP, LOXHD1, GATA3, TMPRSS3, EYA4, OTOA, TECTA, MYH9, MYO6, GJB2, PTPRQ, MPZL2, SLC17A8, ACTG1, MYO7A, OTOGL, MYO15A, CDH23, TYR, POU3F4, CEACAM16, SLC26A4, MITF, PAX3, TIMM8A, PROKR2, CHD7, SOX10, MFN2, TMIE, OTOF, USH2A, ATP11A, SALL1, LHFPL5, DSPP, PCDH15, PGK1, SIX5, PTPN11, COL11A2, COL4A6, KCNQ4, SEMA3E, TNC, ECM1, FGFR3, POLR1D, TMC1, MYO3A, RPGR, MYO1A, GJB3, FGFR2, STRC, COL2A1, TRIO, SIX1
